Gene lists read by software from the paper's tables and supplementary files (Rummagene). Names were converted to human gene symbols, whatever the organism studied; row order is not kept.

Genes (6): FIS1, MFF, MFN2, OPA1, PLIN5, UCP2
Column: 43556_2026_607_MOESM1_ESM.docx-2-Name

Paper: PMC13638945
